Source: Rummagene, which extracts columns of genes from supplementary tables. Genes are given as human symbols even where the study used another organism, and not in the table's order.

Genes (10): APBB1, CYP2D6, HLF, LRRC2, PDK2, PLCB4, PLP1, RBFOX1, SORBS1, TXLNB
Column: pcbi.1002694.pdf-1-Gene

Genes (1077): ABCA1, ABCA3, ABCA7, ABCB6, ABCB8, ABCC12, ABCC8, ABCC9, ABCG1, ABCG2, ABL1, ACADM, ACADVL, ACAT1, ACE, ACHE, ACOT7, ACP2, ACP5, ACR, ACRBP, ACRV1, ACTB, ACTG1, ACTL7A, ACTL7B, ACTN1, ACTR1A, ACTRT3, ACVR1, ACVR1B, ADAD1, ADAM18, ADAM2, ADAM29, ADAM32, ADAM8, ADAMTS2, ADCY10, ADCY2, ADCY3, ADCY8, ADCYAP1, ADGRA3, ADORA1, ADORA2A, ADRA1B, ADSL, AFDN, AFF4, AGFG1, AGO2, AGO3, AGTPBP1, AHR, AICDA, AIF1, AIRE, AK1, AK2, AKAP1, AKAP11, AKAP14, AKAP3, AKAP4, AKT1, ALAD, ALAS2, ALDH1A2, ALMS1, ALOX15, AMPH, ANKRD42, ANKRD7, ANLN, ANXA2, APAF1, APLP2, APOA1, APOB, APOE, APOH, AQP1, AQP7, AQP8, AQP9, ARHGAP20, ARHGAP6, ARL4A, ARPC4, ARRB2, ARSA, ASB17, ASB4, ASB9, ASPH, ASPM, ASZ1, ATF1, ATM, ATP2B4, ATP6V1E1, ATP6V1E2, ATP8B3, ATR, ATRX, AURKB, AURKC, B4GALNT1, B4GALT1, BAD, BAK1, BAX, BBS2, BBS4, BCAP31, BCL2, BCL2L1, BCL2L11, BCL2L2, BCL6, BCL6B, BDKRB2, BHLHE40, BIK, BIRC5, BLM, BMF, BMI1, BMP15, BMP4, BMP6, BMP7, BMP8A, BMP8B, BMPR1A, BOLL, BRCA1, BRCA2, BRD2, BRDT, BSG, BTRC, BUB1, CACNA1A, CACNA1B, CACNA1C, CACNA1D, CACNA1G, CACNA1H, CACNA1I, CADM1, CAGE1, CAMK2A, CAMK4, CAPN1, CAPN11, CAPN13, CAPN2, CAPN5, CAPN6, CAPN7, CAPZA3, CASK, CASP1, CASP12, CASP3, CASP9, CAST, CATSPER1, CATSPER2, CATSPER3, CATSPER4, CATSPERB, CBFB, CBX1, CBX3, CBX5, CBY2, CCDC89, CCNA1, CCNB1, CCNB1IP1, CCNB2, CCNE2, CCNH, CD2AP, CD46, CD52, CD55, CD9, CDADC1, CDC20, CDC25C, CDH1, CDK1, CDK2, CDK5, CDK5R1, CDKN1B, CDKN1C, CDKN2D, CENPB, CENPE, CENPF, CENPM, CEP57, CERS3, CES5A, CFB, CFLAR, CFTR, CHN1, CHRNA7, CIB1, CIMAP1A, CKS2, CLDN11, CLGN, CLIP1, CLOCK, CLU, CNGA2, CNOT7, COL11A2, COPB1, CP, CPEB1, CPLX1, CPLX2, CREB1, CREB3L4, CREM, CRHR1, CRHR2, CRISP2, CRYBB2, CSF1, CSNK1A1, CSNK1D, CSNK1E, CSNK1G1, CSNK2A1, CSNK2A2, CSNK2B, CST8, CSTF2, CTCFL, CTSD, CTSL, CTTN, CUL3, CXCL12, CYP19A1, CYP51A1, DAXX, DAZAP1, DAZL, DBNDD1, DCP1A, DDB2, DDX25, DDX4, DEFA1, DEFB1, DEGS1, DHCR24, DICER1, DKKL1, DLL1, DMC1, DMPK, DMRT1, DMRTC2, DNAAF11, DNAH1, DNAJB1, DNAJB13, DNASE1, DNM2, DNM3, DNMT1, DNMT3A, DNMT3B, DNMT3L, DPP7, DRC2, DRC4, DUSP15, DVL1, DYNC1H1, DYNC1I1, DYNLL1, DYRK3, DYRK4, DZIP1, E2F1, E2F2, E2F3, E2F5, EFHC1, EGF, EGFR, EHMT2, ELAVL1, ELOA, ELOB, ELOC, EMD, ENO1, EPCAM, ERGIC2, ERV3-1, ESPN, ESR2, ESX1, ETV1, ETV2, ETV4, ETV5, EXOC7, F11, F11R, F3, FABP9, FANCA, FANCL, FANK1, FAS, FASLG, FER, FGF2, FGFR1, FGFR2, FGFR3, FGFR4, FHL5, FLNA, FLNC, FLOT1, FLT1, FN1, FNDC3A, FOS, FOSL1, FOXP4, FSCB, FSCN1, FSCN3, FSIP1, FSIP2, FST, FUS, FXYD1, G6PC1, GABBR1, GABRA1, GABRB3, GABRG1, GAL3ST1, GAPDHS, GBA2, GDF9, GDI1, GDNF, GFRA1, GGT1, GHRL, GHSR, GJA1, GLI1, GLRA1, GLRX2, GMCL1, GNA11, GNAI2, GNAI3, GNAL, GNAO1, GNAS, GNAT3, GNB1, GOLGA1, GOLGA2, GOLGA3, GOLGB1, GOPC, GORASP1, GPAT4, GPD2, GPRIN1, GPX4, GPX5, GRIK2, GRIK5, GRIN2B, GRK3, GSG1, GSTA1, GSTM1, GSTM2, GSTM5, GTF2A1, GTF2A1L, GTF2B, GTF2E1, GTF2E2, GTF2F1, GTF2F2, H1-1, H1-2, H1-6, H1-7, H2AC25, H2AX, H2BC1, HASPIN, HCK, HDAC1, HELLS, HERC4, HGFAC, HHIP, HIF1A, HIP1, HIP1R, HK1, HMGB4, HMOX2, HNF1A, HNRNPA1, HNRNPC, HOOK1, HOXA10, HOXA4, HOXC4, HR, HSD17B1, HSD17B4, HSF1, HSF2, HSP90AA1, HSP90B1, HSPA14, HSPA1L, HSPA2, HSPA4L, HSPA5, HSPD1, HSPE1, HTT, HUWE1, ID1, ID2, ID4, IFT88, IGF1, IGF2R, IL18, IL18BP, IL18R1, IL1A, IL1B, IL1R1, IL1RN, IL6, ILF2, ILF3, INCENP, INHA, INHBE, INSL3, INSL6, IPO5, IQGAP2, ITCH, ITGA6, ITGAE, ITGB1, ITPR3, IZUMO1, JAG1, JAM3, JUN, JUND, JUP, KCNJ11, KCNJ6, KCNJ8, KDM1A, KDM3A, KDR, KHDRBS1, KHSRP, KIF17, KIF23, KIF2A, KIFC1, KIT, KLC3, KLF17, KLHDC3, KLHL10, KLHL4, KMT2A, KMT2C, KNL1, KPNA1, KPNA2, KPNA3, KPNA4, KPNB1, KRT5, KRT9, L1CAM, LAMC3, LAMP1, LAMP2, LBR, LCN2, LDHC, LEP, LEPR, LHX1, LHX8, LIF, LIFR, LIPE, LIPF, LMNA, LMNB1, LMNB2, LONP1, LPAR1, LPAR2, LPAR3, LRRC18, LSM7, M6PR, MACROH2A1, MAD2L2, MAEL, MAK, MAN2A1, MAN2B1, MAP2K1, MAP2K2, MAP3K11, MAPK1, MAPK14, MAPK3, MAPK8, MAPK8IP3, MAPT, MAST2, MBD2, MBP, MEA1, MEI1, MEIG1, MIF4GD, MKKS, MLH1, MLH3, MLPH, MMEL1, MMP12, MND1, MORC1, MOS, MPDZ, MRE11, MSH2, MSH4, MSH5, MSH6, MSLN, MT-ND1, MTA1, MTM1, MYB, MYC, MYCBP, MYF6, MYO5A, MYRIP, NAGLU, NANOS1, NANOS2, NANOS3, NAPA, NASP, NBN, NDEL1, NDRG2, NDUFAF3, NECTIN2, NECTIN3, NEK1, NEUROG3, NFKB1, NFKBIB, NFYA, NFYB, NFYC, NGF, NGFR, NHLH1, NKX3-1, NKX6-2, NLRP14, NME1, NME2, NME5, NME8, NME9, NOTCH1, NOTCH2, NOTCH3, NPC1, NPHP1, NPTX2, NR1H2, NR1H3, NR2C1, NR2C2, NR4A3, NR6A1, NRDC, NRIP1, NSF, NSUN7, NTRK1, NUMA1, NUMB, NUP62, OAZ3, OCLN, ODF1, ODF2, ODF4, OPRL1, OVOL1, PAFAH1B1, PAFAH1B2, PAFAH1B3, PAK1, PAPOLB, PARK7, PARP1, PBK, PBX4, PCNA, PCSK2, PCSK4, PDE1A, PDE4A, PDE4D, PDGFRB, PDHA2, PDIA4, PDPK1, PDXK, PEBP1, PENK, PER1, PFDN4, PFN3, PFN4, PGK2, PGR, PHF21A, PHTF1, PIK3CA, PIK3CB, PIK3CD, PIK3CG, PIK3R3, PIN1, PIWIL1, PIWIL2, PKD2, PKDREJ, PKIA, PKIB, PLA2G6, PLAAT1, PLAT, PLAU, PLAUR, PLCG1, PLCZ1, PLEKHM1, PLK2, PLK3, PLS3, PMS2, POLH, POLI, POLK, POLL, POLR2K, POM121, POR, POTEG, POU5F1, POU5F2, PPARA, PPARD, PPP1CA, PPP1CC, PPP1R11, PPP1R1A, PPP1R42, PPP1R7, PRDM9, PRDX4, PRKACA, PRKACB, PRKAR1A, PRKAR2A, PRKCB, PRKCE, PRKCQ, PRKDC, PRKN, PRLR, PRM1, PRM2, PRM3, PRMT1, PRND, PRNP, PROC, PRSS2, PRSS21, PSAP, PSEN1, PSIP1, PSMC3, PSMC3IP, PSME4, PTBP2, PTCHD3, PTGES3, PTGS1, PTGS2, PTK2, PUM2, PXT1, QSOX1, RAB13, RAB27A, RAB27B, RAB3A, RAB5A, RAC1, RACGAP1, RACK1, RAD18, RAD21, RAD23B, RAD50, RAD51, RAD52, RAD54B, RAD54L, RAG2, RAN, RANBP9, RAP1A, RAPGEF4, RARA, RARB, RARG, RB1, RBL1, RBM7, RBMX, RBMXL2, RBMY1A1, RCOR1, REC8, RET, REV1, REV3L, RFC4, RFX1, RFX2, RFX4, RHOA, RHPN1, RIBC2, RIMBP3, RIOX2, RMDN3, RND2, RNF133, RNF139, RNF141, RNF151, RNF17, RNF38, ROPN1, RPA1, RPL11, RPL15, RPL37, RPLP1, RPLP2, RPS23, RSBN1, RSPH1, RXFP2, RXRA, RXRB, RXRG, S1PR1, S1PR2, S1PR3, S1PR5, SAMSN1, SASH3, SCARB1, SCD, SCNN1A, SERP1, SERPINA5, SERPINE1, SGCA, SGMS2, SGPP1, SH3GLB1, SHBG, SIAE, SIAH1, SIX5, SLC12A2, SLC19A2, SLC1A1, SLC1A2, SLC25A31, SLC26A3, SLC26A8, SLC2A1, SLC2A2, SLC2A3, SLC2A8, SLC2A9, SLC4A2, SLC4A5, SLC6A1, SLC9C1, SLCO3A1, SMAD1, SMAD3, SMAD4, SMAD5, SMAD6, SMAD7, SMAD9, SMC1A, SMC1B, SMC3, SMCP, SMPD1, SNAP23, SNAP25, SNAPIN, SNX1, SOHLH1, SOHLH2, SORBS3, SOX17, SOX3, SOX30, SOX5, SOX6, SP1, SPA17, SPACA1, SPACA3, SPACA4, SPAG1, SPAG11B, SPAG16, SPAG4, SPAG5, SPAG6, SPAG9, SPAM1, SPATA16, SPATA17, SPATA18, SPATA19, SPATA2, SPATA21, SPATA3, SPATA6, SPATA7, SPATA9, SPATC1, SPATS1, SPATS2, SPEF1, SPEM1, SPESP1, SPHK1, SPIN1, SPINT1, SPINT2, SPMAP2, SPO11, SPRY2, SPZ1, SRC, SREBF1, SREBF2, SRPK1, SRY, ST14, ST3GAL5, ST6GAL2, ST8SIA1, STAT3, STMN1, STRA8, STRBP, STX11, STX1A, STX1B, STX2, STX4, STX6, STYX, SUMO1, SUMO2, SUMO3, SUV39H2, SYCE1, SYCE2, SYCP1, SYCP2, SYCP3, SYNJ2, SYNM, SYT6, SYT8, TAF4B, TAF7, TAF7L, TALDO1, TARBP2, TARDBP, TBP, TBPL1, TBR1, TBXT, TCF3, TCFL5, TCP1, TDP1, TDRD1, TEAD2, TEKT1, TEKT2, TEKT3, TEKT4, TEKT5, TES, TESK1, TESMIN, TEX101, TEX11, TEX12, TEX14, TEX15, TFRC, TGFB1, TGFB2, TGFB3, TGFBR1, TGFBR2, TGOLN2, THY1, TIMP2, TJP1, TLN2, TMPO, TMPRSS11E, TNF, TNFRSF10B, TNFSF10, TNP1, TNP2, TNRC6A, TOP2A, TOP2B, TOX, TP53, TRA2B, TRIM28, TRIM33, TRIM36, TRIM37, TRIM66, TRIP13, TRPC1, TRPC3, TRPC5, TRPV1, TSGA10, TSKS, TSN, TSNAX, TSSK1B, TSSK2, TSSK3, TSSK4, TSSK6, TUBA1A, TUBB, TUBB2A, TUBD1, TUBG1, TXN, TXNDC2, TXNDC8, TXNRD3, UAP1, UBA1, UBC, UBE2A, UBE2B, UBE2D2, UBE2I, UBE2N, UBE2V1, UBR1, UBR5, UCHL1, UCHL3, UCHL5, UCN, UIMC1, USF1, USP42, USP8, UTP14C, VAMP2, VAMP3, VCL, VDAC3, VEGFA, VIT, VLDLR, VPS39, VRK2, WASF1, WBP2NL, WNT3A, XIAP, XRCC6, YBX2, YBX3, YES1, YWHAB, ZAN, ZBTB16, ZFAND3, ZFP42, ZFX, ZNF318, ZNRF4, ZPBP, ZPBP2, ZSCAN21
Column: pcbi.1002694.s004.xlsx-Annotations-Unnamed_2; pcbi.1002694.s004.xlsx-Annotations-Unnamed_9
Caption: **Dataset S4**  Expert-created ontology of spermatogenesis-related phenotype terms.(XLSX)  Click here for additional data file

Paper: PMC3459891
